Paper: PMC9518609
Source: Rummagene, which extracts columns of genes from supplementary tables. Genes are given as human symbols even where the study used another organism, and not in the table's order.

Column: IENZ_37_2116016.nxml--Formula
Caption: experimental runs and their related outcomes: DL%, PS, PDI, and ZP were tabulated in **Table 3**  Experimental runs, independent variables, and estimated responses of 6-loaded PEG-PCL-NDs via 23 full factorial experimentalF1F2F3F4F5F6F7F 8
Genes (5): ATP5PF, F2, F3, F5, F7
